Paper: PMC12752000
Source: Rummagene, which extracts columns of genes from supplementary tables. Genes are given as human symbols even where the study used another organism, and not in the table's order.

Column: 40001_2025_Article_3578.nxml-Table_1-Gene_name
Genes (10): CD40LG, GAPDH, HGF, NAAA, S1PR4, STAT4, STAT5A, TAP1, TRPM2, VSIG4
